Paper: PMC10808261
Gene lists read by software from the paper's tables and supplementary files (Rummagene). Names were converted to human gene symbols, whatever the organism studied; row order is not kept.

Column: 10565_2024_9841_MOESM1_ESM.docx-0-Antibody
Genes (11): ATG16L1, ATG5, CTSB, CTSD, CTSL, CTSS, LAMP1, LAMP2, LGALS3, TFE3, TFEB

Column: 10565_2024_9841_MOESM1_ESM.docx-2-Antibody
Genes (5): CTSB, LAMP1, LAMP2, LGALS3, MAP1LC3A
